Paper: PMC6678196
Source: Rummagene, which extracts columns of genes from supplementary tables. Genes are given as human symbols even where the study used another organism, and not in the table's order.

Column: genes-10-00490.nxml--Figure_Number
Caption: is presented in Supplementary Figures S16–S38 and some of their characteristics are summarized in **Table 2**  Summary of CSIs specific for the Genus Plasmodium and some of its clades/groups4 (A), S16S17S18S19S20S21S22S23S24S25S26S27S28S29S30S31S32S33S34S35S36S37S384 (B), S395 (A), S40S41
Genes (14): FAU HTR1E RPS17 RPS18 RPS19 RPS20 RPS21 RPS23 RPS24 RPS25 RPS26 RPS27 RPS28 RPS29
